Paper: PMC7804210
Gene lists read by software from the paper's tables and supplementary files (Rummagene). Names were converted to human gene symbols, whatever the organism studied; row order is not kept.

Column: 41436_2020_Article_1067.nxml--Gene_s
Caption: Twenty patients from March 20**1**  Results of clinical exome sequencingNMNAT2AKT1SCN4AKANSL1KMT2DNEBCOL2A1PIEZO1PTPN11ALPLIGHMBP2NEBLAMC3NF1LAMA2GLI3FREM2PKD1WDR5–
Genes (11): SCN4A, GLI3, PTPN11, KANSL1, ALPL, AKT1, NEB, LAMA2, FREM2, NMNAT2, KMT2D
